Paper: PMC5655942
Source: Rummagene, which extracts columns of genes from supplementary tables. Genes are given as human symbols even where the study used another organism, and not in the table's order.

Column: 13075_2017_1414_MOESM1_ESM.docx-2-Nearest_gene
Caption: model of severe radiographic progression and their clinical characteristics are shown in Additional file **1**  Characteristics of study populations. Table S2. GWAS results for severe radiographic progression (p <1.0 × 10–3). Table S3. List of the top 85 SNPs and their related genes selected by a post-GWAS approach. Table S4 Sensitivity, specificity, and positive predictive value of the final models. (DOCX 77 kb)
Genes (57): ABL1, AFF3, AHR, ALPL, ANKS1A, ARHGAP30, ARMC3, ARSB, ATF3, BHLHE40, CARD14, CD2, CD28, CD83, CEACAM21, CFB, CLEC12A, COL5A1, COL5A2, CUX2, DAXX, ELF5, F11R, FAS, FCGR2A, FRAS1, IL1RN, IL2RA, INSR, IRF8, IRS1, KIF11, NEIL2, NHEJ1, NOTCH4, PHF19, PLEK, POU5F1, PPARG, PRKCQ, PSMB8, PSORS1C1, PTK2, RBPJ, RSPH1, RUNX1, RYR1, SMARCE1, SMC3, STAT1, SUSD2, TAPBP, TBC1D19, TNXB, TXNRD2, UGT1A5, YTHDF3

Column: 13075_2017_1414_MOESM1_ESM.docx-2-Functional_gene
Genes (187): ABCG1, ABL1, ACTA2, ADORA2A, AFF3, AGPAT1, AHR, AIF1, ALPL, ANKRD55, ANKS1A, ANXA3, ARHGAP30, ARHGEF1, ARSB, ATF6B, ATP1A1, B3GALT4, B9D2, BAG6, BBS2, BCKDHA, BLK, BLTP3A, BRD2, C2, C3, C5, CABIN1, CARD14, CASC3, CAST, CAT, CCDC97, CCHCR1, CCR7, CD2, CD28, CD83, CEACAM21, CFAP65, CLEC12A, CLEC7A, CLYBL, CNRIP1, COL11A2, COL5A1, COL5A2, CTSB, CUTA, CUX2, CYP27A1, DDIT4, DNAJB12, DOCK9, ELF5, ERAP1, F11R, FAS, FASN, FBXW2, FCGR2A, FCGR3B, FDFT1, FKBPL, FRAS1, GAA, GGH, GLS, GLYAT, GNB1L, GPR18, GPR183, GSTT1, HCRT, HERPUD1, HHEX, HLA-C, HLA-DMB, HLA-DOA, HLA-DPA1, HLA-DPB1, HLA-DQB1, HLA-DRA, HLA-DRB5, HSD17B8, HSPA1A, HSPA1B, HSPA1L, HSPA6, IDE, IL1RN, IL2RA, IL2RB, INSR, IRF8, IRS1, ITLN2, KIF11, KRTAP3-2, LEMD2, LNPEP, LSM2, LTA, LY6G6F, LY9, MICB, MICU1, MT1E, MT1F, MT1G, MT1M, MT1X, MT2A, MTMR9, NEIL2, NELFE, NHEJ1, NOTCH4, PFDN6, PHF1, PHF19, PLEK, POLR1G, POU5F1, PPARG, PPOX, PPP3R1, PRKCQ, PSD4, PSMB8, PSMB9, PSMD5, PSORS1C2, PTK2, RANBP9, RARA, RASGRP1, RBPJ, RGL2, RING1, RPS18, RSPH1, RUNX1, RYR1, SGSH, SH2B3, SKIC2, SLC23A3, SMARCE1, STAMBPL1, STAT1, STK16, SUSD2, SYN2, TAP1, TAP2, TAPBP, TBC1D19, TBX1, TCF19, TGFB1, TMPRSS6, TNFSF14, TNXB, TRAF1, TSEN2, TTF2, TXNRD2, UBAC2, UBASH3A, UGT1A1, UGT1A10, UGT1A3, UGT1A4, UGT1A6, UGT1A7, UGT1A8, UGT1A9, USF1, VARS2, VPS52, WDR46, WIPF2, ZBTB21, ZBTB22, ZFAND2B
